Paper: PMC12027343
Gene lists read by software from the paper's tables and supplementary files (Rummagene). Names were converted to human gene symbols, whatever the organism studied; row order is not kept.

Column: ijms-26-03469.nxml-Table_1-Protein
Genes (8): SLC16A12, SLC16A10, SLC16A11, SLC16A13, SLC16A7, SLC16A14, SLC16A9, SLC16A2
